Gene lists read by software from the paper's tables and supplementary files (Rummagene). Names were converted to human gene symbols, whatever the organism studied; row order is not kept.

Genes (8): ATAD2, ELMOD3, KIF11, KIF23, ASPM, HJURP, KIF14, EZH2
Column: cancers-16-03379.nxml-Table_2-Gene_Symbol

Genes (9): S100A7, H2BC3, MMP1, COL10A1, RIMBP3C, CASP14, IBSP, H3C2, H1-5
Column: cancers-16-03379.nxml-Table_3-Gene_Symbol

Genes (10): CD300LG, ASPM, CFD, CIDEC, CENPF, RGS1, KIF14, CENPE, C14orf180, TNMD
Column: cancers-16-03379.nxml-Table_6-Unnamed_0

Genes (10): KIF2A, KIF20B, KIF23, KIF18A, KIF4A, KIF15, KIF2C, KIF14, KIF20A, KIF11
Column: cancers-16-03379.nxml-Table_9-Gene_Symbol

Genes (17): HJURP, TNMD, EZH2, CENPF, KIF23, KIF11, KIF14, CENPE, CD300LG, C14orf180, ASPM, ELMOD3, MTHFD1L, CIDEC, ATAD2, CFD, RGS1
Column: cancers-16-03379.nxml-Table_10-Gene_Name

Paper: PMC11476281
